Paper: PMC7187337
Source: Rummagene, which extracts columns of genes from supplementary tables. Genes are given as human symbols even where the study used another organism, and not in the table's order.

Column: GCC-59-333-s001.docx-2-Gene
Caption: SNVs were processed and filtered for various quality control metrics and allelic frequency (Table **S1**)  Appendix S1: Supporting Information  Click here for additional data file
Genes (8): SDHC, CDKN2B, SDHD, SDHB, VHL, BAP1, MET, FH
